Paper: PMC4581974
Gene lists read by software from the paper's tables and supplementary files (Rummagene). Names were converted to human gene symbols, whatever the organism studied; row order is not kept.

Column: v1.xml-TABLE_1-Gene_Symbol
Genes (14): BDNF COMT GAL OPRD1 OPRK1 OPRL1 OPRM1 PDYN PENK PNOC POMC SLC6A2 SLC6A3 SLC6A4

Column: v1.xml-TABLE_3-Gene
Genes (5): COMT OPRD1 OPRK1 OPRM1 PNOC
